Paper: PMC12213373
Source: Rummagene, which extracts columns of genes from supplementary tables. Genes are given as human symbols even where the study used another organism, and not in the table's order.

Column: fimmu-16-1600754.nxml-Table_2-PR3-AAV
Genes (22): AXIN1 AZU1 CASP3 CCL20 CCL23 CCL7 CHI3L1 CXCL11 GP6 IL10 IL6 MMP9 OSM PGLYRP1 PRTN3 S100A12 SELP SIRT2 SPP1 STAMBP TIMP1 TNFSF14

Column: fimmu-16-1600754.nxml-Table_2-Unnamed_4
Genes (22): AXIN1 CCL23 CCL3 CCL7 CD40 CSTB CXCL11 CXCL9 IL6 OSM PLAUR PRTN3 RETN S100A12 SIRT2 SPP1 STAMBP TIMP1 TNF TNFRSF14 TNFRSF1A TNFRSF1B

Column: fimmu-16-1600754.nxml-Table_3-Unnamed_4
Genes (6): CD5 CD8A CX3CL1 IL10RB TNF TNFRSF9

Column: DataSheet2.pdf-1-Protein
Genes (74): ADA ALCAM ANPEP ARTN AXIN1 AXL AZU1 CASP3 CCL11 CCL15 CCL16 CCL19 CCL20 CCL23 CCL24 CCL25 CCL28 CCL3 CCL4 CD163 CD244 CD40 CD5 CD6 CD8A CD93 CDCP1 CDH5 CHI3L1 CHIT1 CNTN1 COL1A1 CPA1 CPB1 CSF1 CST5 CSTB CTSD CTSZ CX3CL1 CXCL1 CXCL10 CXCL11 CXCL16 CXCL5 CXCL6 CXCL9 DLK1 DNER EGFR EPHB4 FABP4 FAS FGF19 GDF15 GDNF GP6 GRN HGF ICAM2 IFNG IGFBP1 IGFBP7 IL10 IL10RA IL10RB IL12B IL13 IL17A IL17C IL17RA IL18 IL1R1 NGF

Column: DataSheet2.pdf-2-IL-1RT2
Genes (71): CCL13 CCL2 CCL7 CCL8 CD274 CXCL8 HSPG2 IL2 IL20RA IL2RB IL33 IL4 IL5 IL6 IL6R IL7 ITGB2 KITLG LIF LIFR LTA LTBR MB MEPE MMP10 MMP2 MMP3 MMP9 MPO NRTN NTF3 OSM PCSK9 PECAM1 PGLYRP1 PI3 PLAUR PON3 PRTN3 RARRES2 RETN SCGB3A2 SELE SELP SFTPD SIRT2 SLAMF1 SPON1 SPP1 STAMBP SULT1A1 TFF3 TFPI TGFA TIMP4 TNF TNFRSF10C TNFRSF11B TNFRSF14 TNFRSF1A TNFRSF1B TNFRSF9 TNFSF10 TNFSF11 TNFSF12 TNFSF13B TNFSF14 TREML2 TRRAP TSLP VEGFA

Column: DataSheet2.pdf-3-Protein
Genes (72): ADA AXIN1 AZU1 CASP3 CCL13 CCL15 CCL16 CCL20 CCL23 CCL3 CCL4 CCL7 CD163 CD274 CD40 CHI3L1 CNTN1 CSF1 CSTB CTSD CXCL11 CXCL16 CXCL8 CXCL9 DNER EPHB4 GDF15 GDNF GP6 HGF ICAM2 IL10 IL17RA IL18 IL6 IL6R IL7 ITGB2 KITLG LIF LTBR MMP10 MMP3 MMP9 MPO OSM PECAM1 PGLYRP1 PLAUR PON3 PRTN3 RARRES2 RETN S100A12 SELP SIRT2 SPON1 SPP1 STAMBP TFPI TGFA TIMP1 TIMP4 TNF TNFRSF10C TNFRSF14 TNFRSF1A TNFRSF1B TNFSF14 TREML2 TRRAP VEGFA

Column: DataSheet2.pdf-4-IL-1RT1
Genes (77): ALCAM ANPEP ARTN AXL C5 CCL11 CCL19 CCL2 CCL24 CCL25 CCL28 CCL8 CD244 CD5 CD6 CD8A CD93 CDCP1 CDH5 CHIT1 COL1A1 CPA1 CPB1 CST5 CTSZ CX3CL1 CXCL1 CXCL10 CXCL5 CXCL6 DLK1 EGFR FABP4 FAS FGF19 GRN HSPG2 IFNG IGFBP1 IGFBP7 IL10RA IL10RB IL12B IL13 IL17A IL17C IL1R2 IL2 IL20RA IL2RB IL33 IL4 IL5 KLK6 LIFR LTA MB MEPE MMP2 NGF NRTN NTF3 PCSK9 PI3 SCGB3A2 SELE SFTPD SLAMF1 SULT1A1 TFF3 TNFRSF11B TNFRSF9 TNFSF10 TNFSF11 TNFSF12 TNFSF13B TSLP

Column: DataSheet2.pdf-5-OPN
Genes (78): AXIN1 CASP3 CCL15 CCL16 CCL20 CCL23 CCL3 CCL4 CCL7 CD163 CD274 CD40 CD5 CD8A CD93 CDCP1 CHI3L1 CSF1 CST5 CSTB CTSZ CX3CL1 CXCL10 CXCL11 CXCL16 CXCL9 DNER EGFR EPHB4 FABP4 GDF15 GDNF GP6 GRN HGF HSPG2 ICAM2 IGFBP7 IL10 IL10RB IL17RA IL18 IL1R1 IL6 IL6R LIFR LTA LTBR MEPE MMP10 MMP9 OSM PECAM1 PGLYRP1 PI3 PLAUR PRTN3 RARRES2 RETN S100A12 SELP SIRT2 SLAMF1 SPON1 STAMBP TFF3 TGFA TIMP1 TIMP4 TNF TNFRSF10C TNFRSF14 TNFRSF1A TNFRSF1B TNFRSF9 TNFSF14 TREML2 VEGFA

Column: DataSheet2.pdf-6-FGF-23
Genes (71): ADA ALCAM ANPEP ARTN AXL AZU1 C5 CCL11 CCL13 CCL19 CCL2 CCL24 CCL25 CCL28 CCL8 CD244 CD6 CDH5 CHIT1 CNTN1 COL1A1 CPA1 CPB1 CTSD CXCL1 CXCL5 CXCL6 CXCL8 DLK1 FAS FGF19 IFNG IGFBP1 IL10RA IL12B IL13 IL17A IL17C IL1R2 IL2 IL20RA IL2RB IL33 IL4 IL5 IL7 ITGB2 KITLG KLK6 LIF MB MMP2 MMP3 MPO NGF NRTN NTF3 PCSK9 PON3 SCGB3A2 SELE SFTPD SULT1A1 TFPI TNFRSF11B TNFSF10 TNFSF11 TNFSF12 TNFSF13B TRRAP TSLP

Column: DataSheet2.pdf-7-PR3-AAV_vs_MPO-AAV
Genes (61): ADA ANPEP AXL AZU1 C5 CCL13 CCL16 CCL19 CCL24 CCL28 CD163 CD274 CHI3L1 CSF1 CSTB CTSD CXCL16 CXCL8 EPHB4 FAS GDF15 GRN HGF IGFBP7 IL10 IL17C IL17RA IL18 IL1R2 IL6 IL6R LIF LTBR MB MMP10 MMP2 MMP3 MMP9 MPO NGF OSM PCSK9 PGLYRP1 PLAUR PRTN3 RETN S100A12 SCGB3A2 SPON1 TFF3 TFPI TGFA TIMP1 TNFRSF10C TNFRSF11B TNFRSF14 TNFRSF1A TNFRSF1B TNFSF14 TSLP VEGFA

Column: DataSheet2.pdf-8-ADA
Genes (67): ALCAM ANPEP ARTN AXL C5 CCL11 CCL19 CCL2 CCL24 CCL25 CCL28 CCL8 CD163 CD244 CD5 CD8A CD93 CDCP1 CHIT1 CPA1 CPB1 CST5 CTSD CTSZ CX3CL1 CXCL1 CXCL10 CXCL5 CXCL6 CXCL9 FAS GRN ICAM2 IGFBP1 IGFBP7 IL10RA IL10RB IL17A IL17C IL17RA IL18 IL1R1 IL1R2 IL2 IL20RA IL2RB IL33 KLK6 LIF LIFR MB MEPE MMP2 NGF NRTN NTF3 PCSK9 PI3 SCGB3A2 SELE SLAMF1 SULT1A1 TFF3 TNFRSF11B TNFRSF9 TNFSF13B TSLP

Column: DataSheet2.pdf-8-GRN
Genes (66): ADA ALCAM ARTN AXIN1 CASP3 CCL11 CCL13 CCL2 CCL20 CCL24 CCL25 CCL28 CCL4 CCL8 CD163 CD244 CD8A CDCP1 CDH5 CHIT1 COL1A1 CPA1 CPB1 CTSD CXCL10 CXCL11 CXCL8 FGF19 GP6 ICAM2 IGFBP1 IL10RA IL12B IL13 IL17A IL17RA IL18 IL1R2 IL20RA IL2RB IL33 IL4 IL5 IL7 KITLG LIF MMP10 MMP2 MMP9 MPO NGF NRTN NTF3 OSM PCSK9 PECAM1 SELE SELP SFTPD SIRT2 SLAMF1 STAMBP TNFRSF11B TNFSF13B TNFSF14 TRRAP

Column: DataSheet2.pdf-8-IL33
Genes (64): ADA ARTN AZU1 C5 CCL11 CCL16 CCL19 CCL2 CCL20 CCL24 CCL28 CCL4 CCL7 CCL8 CD163 CD244 CD6 CNTN1 COL1A1 CTSD CXCL10 CXCL11 CXCL8 DNER EGFR GP6 IFNG IL10 IL10RA IL13 IL17A IL17C IL17RA IL18 IL1R2 IL2 IL20RA IL2RB IL4 IL5 IL6 ITGB2 MMP10 MMP3 NGF NRTN NTF3 PCSK9 PGLYRP1 PON3 PRTN3 S100A12 SELE SULT1A1 TFPI TIMP1 TNFRSF10C TNFRSF11B TNFSF10 TNFSF11 TNFSF12 TNFSF13B TRRAP TSLP

Column: DataSheet2.pdf-8-MCP-2
Genes (66): ALCAM ARTN CCL11 CCL15 CCL20 CCL23 CCL3 CCL4 CCL7 CD244 CD40 CD5 CD6 CD93 CDCP1 CDH5 CHIT1 COL1A1 CPA1 CPB1 CTSZ CX3CL1 CXCL1 CXCL10 CXCL6 CXCL9 DLK1 DNER EGFR FABP4 GDNF GP6 HSPG2 ICAM2 IFNG IGFBP1 IL10RB IL12B IL17A IL1R1 IL2 IL20RA IL2RB IL33 IL4 IL7 ITGB2 KLK6 LIFR LTA MEPE NRTN PECAM1 PI3 SELE SELP SFTPD SLAMF1 SPP1 SULT1A1 TIMP4 TNFRSF9 TNFSF10 TNFSF12 TNFSF13B TREML2

Column: DataSheet2.pdf-9-IL5
Genes (20): CD6 CDH5 CNTN1 COL1A1 DLK1 DNER EGFR FGF19 IFNG IL12B IL13 IL4 ITGB2 KITLG LTA PON3 SFTPD TNFSF10 TNFSF11 TNFSF12

Column: DataSheet2.pdf-9-t-PA
Genes (20): ANPEP C5 CCL19 CD6 CNTN1 CXCL1 CXCL5 CXCL6 DNER EGFR IFNG IL2 ITGB2 LTA PON3 SULT1A1 TNFSF10 TNFSF11 TNFSF12 TSLP

Column: DataSheet2.pdf-9-TNFB
Genes (18): ANPEP AXIN1 CASP3 CCL13 CXCL1 CXCL5 CXCL6 HGF IL7 LIF MMP9 MPO OSM PECAM1 SELP SIRT2 STAMBP TNFSF14

Column: DataSheet2.pdf-9-JAM-A
Genes (22): AXIN1 CASP3 CCL2 CCL25 CD8A CNTN1 CST5 CXCL11 CXCL5 FGF19 IL10RA IL13 IL5 KITLG NTF3 PON3 RARRES2 SIRT2 STAMBP TNF TNFSF11 TRRAP

Column: DataSheet2.pdf-10-AAV_subtype_with
Genes (69): ADA ANPEP AXIN1 AZU1 C5 CASP3 CCL11 CCL13 CCL16 CCL20 CCL24 CCL28 CCL4 CCL7 CCL8 CD163 CD244 CD5 CHI3L1 CPA1 CST5 CTSD CXCL1 CXCL11 CXCL16 CXCL5 CXCL6 CXCL8 EGFR FAS GP6 HGF IL10 IL17A IL17C IL1R2 IL2 IL20RA IL2RB IL6 IL6R IL7 KITLG LIF LTA MMP3 MMP9 MPO NGF OSM PCSK9 PECAM1 PGLYRP1 PRTN3 S100A12 SELP SIRT2 STAMBP SULT1A1 TFPI TNFRSF10C TNFRSF11B TNFRSF9 TNFSF10 TNFSF12 TNFSF14 TRRAP TSLP VEGFA

Column: DataSheet2.pdf-11-IL-10RB
Genes (78): ALCAM ARTN CCL15 CCL19 CCL2 CCL23 CCL25 CCL3 CD274 CD40 CD6 CD8A CD93 CDCP1 CDH5 CHIT1 CNTN1 COL1A1 CPB1 CSF1 CSTB CTSZ CX3CL1 CXCL10 CXCL9 DNER EPHB4 FABP4 FGF19 GDF15 GDNF GRN HSPG2 ICAM2 IFNG IGFBP1 IGFBP7 IL10RA IL12B IL13 IL17RA IL18 IL1R1 IL33 IL4 IL5 ITGB2 KLK6 LIFR LTBR MB MEPE MMP10 MMP2 NRTN NTF3 PI3 PLAUR PON3 RARRES2 RETN SCGB3A2 SELE SFTPD SLAMF1 SPON1 SPP1 TFF3 TGFA TIMP1 TIMP4 TNF TNFRSF14 TNFRSF1A TNFRSF1B TNFSF11 TNFSF13B TREML2

Column: DataSheet2.pdf-12-Shared_AAV-protein
Genes (16): AXIN1 CCL18 CCL23 CCL7 CXCL11 IL6 NPPB OSM PRTN3 S100A12 SIRT2 SPP1 STAMBP TIMP1 TNFRSF14 TNFRSF1A

Column: DataSheet2.pdf-12-PR3-AAV_protein
Genes (26): AXIN1 AZU1 CASP3 CCL20 CCL23 CCL7 CHI3L1 CXCL11 GP6 IL10 IL6 MMP9 OSM PGLYRP1 PLAUR PRTN3 S100A12 SELP SIRT2 SPP1 STAMBP TIMP1 TNFRSF14 TNFRSF1A TNFSF14 VEGFA

Column: DataSheet2.pdf-12-MPO-AAV_protein
Genes (26): AXIN1 CCL23 CCL3 CCL7 CD40 CSTB CXCL11 CXCL9 EPHB4 IL6 LTBR OSM PLAUR PRTN3 RETN S100A12 SIRT2 SPP1 STAMBP TGFA TIMP1 TNF TNFRSF14 TNFRSF1A TNFRSF1B VEGFA

Column: DataSheet2.pdf-12-PR3-AAV-specific
Genes (14): AZU1 CASP3 CCL20 CHI3L1 CXCL8 GP6 HGF IL10 MMP9 MPO OSM PGLYRP1 SELP TNFSF14

Column: DataSheet2.pdf-12-MPO-AAV-specific
Genes (21): CCL3 CD40 CD5 CD8A CD93 CSTB CX3CL1 CXCL9 FGF19 HSPG2 IL10RB LTBR PLAUR RETN TNF TNFRSF11B TNFRSF14 TNFRSF1A TNFRSF1B TNFRSF9 TNFSF11

Column: DataSheet2.pdf-19-Disease
Genes (52): AXIN1 AXL CASP3 CCL19 CCL2 CCL20 CCL3 CCL4 CCL7 CCL8 CD163 CD274 CDCP1 CHI3L1 CX3CL1 CXCL1 CXCL10 CXCL11 CXCL5 CXCL6 CXCL8 CXCL9 GP6 GRN IFNG IGFBP1 IL10 IL12B IL18 IL6 IL7 MMP3 MPO OSM PECAM1 PLAUR PRTN3 RETN S100A12 SELP SIRT2 SPP1 STAMBP SULT1A1 TIMP1 TNF TNFRSF1A TNFRSF1B TNFRSF9 TNFSF11 TNFSF14 VEGFA

Column: DataSheet2.pdf-20-Group_with_protein
Genes (21): AXIN1 CCL19 CCL3 CX3CL1 CXCL10 CXCL9 FGF19 IFNG IL10 IL12B IL6 MMP3 MMP9 OSM S100A12 SELP SIRT2 STAMBP TNF TNFRSF1B TNFSF11

Column: DataSheet2.pdf-21-Group_with_protein
Genes (14): CCL3 CD163 CXCL1 CXCL10 CXCL5 CXCL6 IFNG IL10 IL6 MMP3 MPO S100A12 TNF TNFSF11
